Paper: PMC7105627
Source: Rummagene, which extracts columns of genes from supplementary tables. Genes are given as human symbols even where the study used another organism, and not in the table's order.

Column: KRCP-39-007.nxml--Disease
Caption: are listed as causative genes for isolated or syndromic forms of SRNS or FSGS (**Table 3**)  Syndromic forms of steroid-resistant nephrotic syndrome/focal segmental glomerulosclerosisALG1ARHGDIACD151COQ2COQ6CUBNDGKEINF2ITGA3ITGB4LAMB2LAGE3LCATLMNALMX1BMAFBMTTL1MYH9NUP107NUP133NXF5OSGEPPAX2PDSS2PMM2PODXLSCARB2SMARCAL1TP53RKTPRKBWDR4WDR73WT1ZMPSTE24
Genes (27): ACTN4, ANLN, APOL1, ARHGDIA, AVIL, COQ8B, CRB2, DGKE, INF2, KANK2, LAMB2, MAGI2, MYO1E, NPHS1, NPHS2, NUP107, NUP133, NUP160, NUP205, NUP85, PAX2, PLCE1, PTPRO, SGPL1, TBC1D8B, TRPC6, WT1

Column: KRCP-39-007.nxml--Gene
Genes (32): ALG1, ARHGDIA, CD151, COQ2, COQ6, CUBN, DGKE, INF2, ITGA3, ITGB4, LAGE3, LAMB2, LCAT, LMNA, LMX1B, MAFB, MYH9, NUP107, NUP133, OSGEP, PAX2, PDSS2, PMM2, PODXL, SCARB2, SMARCAL1, TP53RK, TPRKB, WDR4, WDR73, WT1, ZMPSTE24
